Paper: PMC7110735
Gene lists read by software from the paper's tables and supplementary files (Rummagene). Names were converted to human gene symbols, whatever the organism studied; row order is not kept.

Column: 12865_2020_Article_344.nxml--Protein-gene
Caption: in plasma samples of patients with IgAN and healthy relatives. As shown in Table **2**  Top 10 differently expressed lncRNAs in IgAN patients as compared with healthy controls (sorted by base mean and |log2(FC)|)MED13LDTYMKC4orf45FGL2RADILPAXIP1ALOX12GALNT2CSTF3IL17AAL353572.3SCAIPITRM1TENM3LMTK3LIPERAB11AFCGR3BREV3LGTF2A1
Genes (19): PAXIP1, IL17A, CSTF3, RADIL, LMTK3, SPMIP2, GTF2A1, TENM3, PITRM1, MED13L, LIPE, FCGR3B, SCAI, ALOX12, GALNT2, FGL2, REV3L, RAB11A, DTYMK
